Gene lists read by software from the paper's tables and supplementary files (Rummagene). Names were converted to human gene symbols, whatever the organism studied; row order is not kept.

Genes (12): CXCL8, DDIT3, EIF2AK3, ERO1B, HSPA5, MMP1, MMP3, P4HB, PER1, RPL13A, TCEAL1, XBP1
Column: ACEL-24-e70024.nxml-TABLE_2-Target

Paper: PMC12151886
